Paper: PMC8107169
Gene lists read by software from the paper's tables and supplementary files (Rummagene). Names were converted to human gene symbols, whatever the organism studied; row order is not kept.

Column: 12325_2021_Article_1690.nxml--Gene
Caption: NAFLD development and severity [64]. The main genes uncovered by these studies are PNPLA3, TM6SF**2**  Genetic polymorphisms associated with the risk of development and/or progression of NAFLD/NASHEuropeansPNPLA3TM6SF2GCKRMBOAT7HSD17B13rs62305723G>AIL28B (IFNL3/4)MERTK
Genes (6): MBOAT7, PNPLA3, GCKR, HSD17B13, TM6SF2, MERTK
